Source: Rummagene, which extracts columns of genes from supplementary tables. Genes are given as human symbols even where the study used another organism, and not in the table's order.

Genes (31): ARG1, ARG2, CD14, CD163, CHORDC1, DPP4, G6PD, GAPDH, GGH, GLS, GLUL, HPRT1, IFNG, IL10, IL13, IL1B, IL4, IL6, MRC1, OAT, PKM, SDHA, SHPK, SLC1A2, SLC1A5, SLC2A1, SLC3A2, SLC7A11, TGFB1, TNF, VEGFA
Column: 41598_2019_Article_54500.nxml--Target_gene_associated_protein

Paper: PMC6884563
